Paper: PMC6965205
Gene lists read by software from the paper's tables and supplementary files (Rummagene). Names were converted to human gene symbols, whatever the organism studied; row order is not kept.

Column: main.nxml--Gene; mmc1.docx-0-Unnamed_0; mmc1.docx-1-Unnamed_0
Genes (18): ACVR1, ACVR1B, ACVR1C, ACVR2A, ACVR2B, ACVRL1, BMP2, BMP3, BMP4, BMP5, BMP6, BMP7, BMPR1A, BMPR1B, BMPR2, TGFBR1, TGFBR2, TGFBR3
